Gene lists read by software from the paper's tables and supplementary files (Rummagene). Names were converted to human gene symbols, whatever the organism studied; row order is not kept.

Genes (32): NRSN1 R3HDM4 PDGFRB DCUN1D3 GLUL ORC4 PCSK5 HS3ST3B1 IGLL5 WDR74 NUP88 ICAM4 LYRM2 GIPC2 RALGDS CPNE3 PMPCB TRO SMARCA1 TPM4 KRT13 TRIP10 KIAA0586 BORCS7 TIMP1 PLEK LGR6 GSTA2 GPR153 ZSCAN23 HCAR2 SNRPN
Column: 42519_2022_Article_295.nxml--Gene_name
Caption: Tables 5 and **6**  Estimated coefficients and OR associated with the selected genes with penalized MLE methods for differentiating between ARIsCoef.LGR6TIMP1TROSMARCA1WDR74GPR153GIPC2GLULORC4ZSCAN23LYRM2PMPCBCPNE3RALGDSBORCS7KIAA0586SNRPNNUP88HS3ST3B1R3HDM4TRIP10TPM4PLEKGSTA2PDGFRBNRSN1PCSK5HCAR2AL928654.3DCUN1D3KRT13ICAM4IGLL5

Paper: PMC9491676
